Paper: PMC9847511 (part 1 of 4)
Gene lists read by software from the paper's tables and supplementary files (Rummagene). Names were converted to human gene symbols, whatever the organism studied; row order is not kept.

Column: Table5.docx-0-Gene_name
Caption: Click here for additional data file
Genes (159): ABR, ADGRL1, ADIPOR2, ADO, AEBP2, AHCYL2, AKIP1, AMER1, ANK3, APC, ARID4B, ASB6, ASIC2, ASPNAT, ATMIN, BMP3, C1QTNF6, CACNA1E, CALM3, CAMTA1, CAPN1, CBX3, CDK6, CELF3, CELSR2, CIMAP1C, COL1A1, CREB3L2, CTNND2, CUEDC1, CYREN, DAAM1, DCBLD2, DLL1, DNAAF6, DNALI1, DNM1L, E2F5, EIF4E, ELMOD1, EML5, EVC, FAM117B, FAM167A, FAM222B, FAM76A, FGD6, FGF23, FKBP1B, FLOT2, FOXJ2, FOXN2, FOXP1, FOXP4, FRMD3, FUT8, FUT9, GABRA3, GALNT7, GPATCH8, GPR158, GPR22, HCN3, HIC2, HNF4A, JAKMIP1, KDM5D, KIAA1217, KIF3A, LEF1, LGR4, LMAN1, LYST, LZTS3, MAGI3, MARK1, MDM4, MET, MEX3C, MGAT4A, MLLT3, MPP2, MUL1, MYCN, NAV1, NAV3, NCKAP1, NECTIN1, NFIC, NNAT, NPNT, NRN1, NRSN2, NUMBL, PABPC1, PACS1, PDE7B, PGCKA1, PGRMC2, PITPNC1, PKP4, PLA2G6, PLCB1, PLEKHO1, POGZ, PPARGC1B, PPFIA1, PPP1R11, PPP2R3A, PRSS23, RAD9B, RAP1GDS1, RIMS4, RPS6KL1, RRAS, SAR1A, SATB2, SCN2B, SCN4A, SDK2, SERPINF2, SFT2D1, SHANK1, SHANK3, SLC20A2, SLC25A27, SLC4A7, SMIM15, SNAI1, SRPRA, ST6GALNAC6, STK40, STRN3, SUFU, SVIP, SYP, SYT1, TAF1B, TAF4B, TASOR, TBL1XR1, TGIF2, TIPARP, TMEM150A, TMEM255A, TNRC18, TOB2, TPPP, TRABD2B, TSPAN11, UBE2O, UBP1, UCN2, UGT2A3, UNC13C, USP19, VAMP2, XYLT1, ZMYM4

Column: Table4.XLSX-Arkusz1-Unnamed_1
Caption: Click here for additional data file
Genes (246): ABHD4, ABITRAM, ADIPOR2, AGPAT5, AKR1C2, ANGPT4, ANKRD13C, AP1G1, APLNR, APLP2, ARB2A, ARL10, ARL4A, ASCC2, ATP2B1, ATP6V1G2, ATRNL1, AUNIP, B3GNT7, B4GALT1, BAX, C1QTNF3, C2CD2L, CACNB4, CAPN2, CARD6, CCDC121, CCDC169, CCDC50, CCDC71L, CCKBR, CD59, CDC42EP4, CDKL1, CEP164, CHML, CHSY1, CLCN6, CMTR2, COXFA4L2, CREM, CSDE1, CUX1, CZIB, DAB2, DACT3, DCLK3, DCUN1D2, DCUN1D3, DIAPH1, DMAC1, DNAI2, DNAJC7, DNMBP, DSC3, DUSP7, EIF2S1, EIF2S2, ELP4, ENO4, EPB41L2, EPM2AIP1, ERC1, ERCC4, ERLN, EXD2, FAM107A, FAM168A, FAR1, FBXL2, FBXL7, FCHSD1, FGB, FGF9, FMN1, FNBP1, FNDC5, FSTL1, GCLC, GFAP, GFI1, GOSR2, GPATCH2L, GPM6B, GSPT1, GTF2A2, GTF3C3, HCST, HIP1, HMGB1, HMGCLL1, HSD17B8, IGF2R, IRF4, ITPKB, JAK2, KCNC1, KDM2A, KIF2A, KMT2A, KRABD4, KRTAP1-5, LATS2, LIN7C, LINGO2, LNPK, LONRF1, LRIT3, LRP10, LYRM1, MAN1C1, MAP2K6, MAP3K9, MAVS, MDGA1, MEF2C, METTL2A, MEX3A, MFSD1, MLEC, MRPS18C, MS4A18, MSS51, MTMR8, NACC2, NAF1, NAT9, NCBP1, NCOR1, NFAT5, NFIA, NLRP1, NRBP2, NRP1, NTRK2, NUP160, OGFR, OR2H1, OTX2, PBRM1, PBX1, PCDH15, PCDH9, PDE7B, PFKFB3, PKIA, PLEKHM1, PLK2, PLXNA4, PNLIPRP3, PPARA, PPCDC, PPFIA1, PPM1H, PPP6R2, PRDM10, PRKCZ, PROSER2, PRPF40A, PSMD9, PSME4, PTCH1, PTGES3, PTPRT, RAB15, RACGAP1, RASAL2, RASSF8, RDH12, RELN, RFWD3, RGS9BP, RHOU, RIC8B, RNF111, RNF112, RNLS, RRAGC, RUFY2, RUNDC3A, S1PR3, SCRT2, SENP6, SEPTIN5, SEPTIN7, SEPTIN8, SGCD, SGPL1, SH3BP2, SHISAL1, SINHCAF, SIPA1L1, SLC17A8, SLC19A3, SLC23A1, SLC25A53, SLC30A9, SLC7A6OS, SLX4IP, SMG1, SOBP, SPATS1, SPG7, SPTLC2, SREBF1, SRPK1, SUDS3, SULT1C2, TARDBP, TARS3, TBX5, TCP11L2, TCTN3, TFAP2B, THY1, TMED4, TMEM106B, TMEM35A, TMOD1, TNFSF10, TOM1L2, TPST2, TRDN, TRIM32, TSLIG2, TUBGCP4, UBE2D2, UBE2V1, UBE2W, UGT3A1, UTS2B, VSTM2A, VWA5A, WARS1, WASF1, ZCCHC14, ZDHHC3, ZDHHC7, ZEB2, ZFP28, ZNF106, ZNF454, ZNF618, ZNF710, ZPR1, ZRANB1

Column: Table4.XLSX-Arkusz1-Unnamed_4
Caption: Click here for additional data file
Genes (436): AADAC, ABCA12, ABCA13, ACOT11, ACTR3, ACVR1B, ADAM19, ADAM9, ADCY2, AFF4, AHCYL1, ALDH1B1, ALDH5A1, AMMECR1, ANAPC10, ANP32A, ANXA8, APBA1, API5, APOOL, ARHGAP31, ARSK, ASB7, ASPNAT, ATAD2B, ATF2, ATG5, ATP1B1, ATP2B2, ATP8A1, ATXN1, ATXN7L3B, AXIN2, BCDIN3D, BCL2, BMPR2, BRSK2, BTBD9, C16orf82, C1orf216, C21orf91, C5orf24, C9orf78, CABP4, CACNG2, CADM2, CAMK1D, CAMK2D, CARNMT1, CASP2, CBLN2, CCDC146, CCDC186, CCDC92, CCR2, CCR8, CD274, CDH13, CDH23, CDHR3, CDK8, CDYL, CELF2, CENPI, CENPS, CEP126, CEP41, CERS6, CERT1, CFAP184, CHL1, CHRNB4, CHST14, CLEC4A, CLIC4, CMPK1, CMYA5, CNGB3, CNOT2, CNOT6L, CNP, CNTF, COL19A1, COLEC10, CPEB2, CRIM1, CRIPTO, CRY2, CSNK1G1, CXCL6, CYP4B1, DCUN1D3, DELE1, DLEU7, DLG1, DLX4, DNAH6, DNAH7, DNAJC15, DOCK4, DPM1, DPY19L1, DRC9, DUSP8, DYNLRB1, E2F1, EDNRA, EFHC1, EGFR, EGR3, EIF1B, EIF4E2, ELAPOR2, ELK4, ELMOD2, EP400, EPB41L1, ERG28, EVI5, EWSR1, FABP5, FAM199X, FANCI, FBXO28, FBXW11, FEM1B, FHL1, FKBP4, FNDC1, FNDC3B, FOXN2, FPGT, FXN, G3BP2, GAB1, GAB2, GABRA5, GABRB2, GBP3, GFOD2, GHSR, GLIPR2, GLS, GNAS, GPAM, GPATCH2L, GPM6A, GPR55, GRIP2, GSAP, GSG1, GSK3B, H2AZ1, HERPUD1, HHIP, HIP1, HNRNPA3, HNRNPR, HSCB, HSD17B7, HTT, IL1B, INO80, INSIG1, INVS, IPO5, ISX, ITPKB, JADE1, JARID2, KANK2, KAT8, KDM2A, KDM4B, KHDRBS1, KIAA0232, KIAA1191, KIF1C, KIF4A, KIF4B, KLF3, KLF8, KLRG1, KMT5B, LAMB4, LATS2, LCOR, LDLRAD4, LEMD2, LEMD3, LMCD1, LMLN, LMO4, LPAR5, LPP, LRRN3, LSAMP, LYPD1, LZTS3, MAEA, MAGI2, MAP3K19, MAP3K2, MAP3K20, MAP3K7, MAP3K7CL, MAPK1, MAPK8, MAPK9, MARK1, MAT2A, MBLAC2, MECP2, MEIS1, METTL15, METTL16, MICU1, MINK1, MITF, MLPH, MMGT1, MRAP2, MRGPRF, MRPL19, MSH3, MSL3, MSRB3, MTSS1, MYH10, MYO5B, NAA30, NAV3, NCAPH, NDN, NFIA, NHLRC2, NKAIN3, NODAL, NPTN, NRL, NRN1, NRP2, NSUN7, NUDT21, NUS1, NUTM2G, OAS2, OCLN, OPRM1, OPRPN, OR2A4, OSBPL11, PABPC1, PAF1, PANK3, PATJ, PATZ1, PCDHB10, PDPK1, PELI1, PEX11A, PGK1, PGM3, PIAS1, PIAS2, PIDD1, PIWIL1, PKP4, PLAC1, PLAG1, PMEPA1, PMF1, POC1B, POFUT2, POTEA, POU3F2, PPM1B, PPM1L, PPP3CB, PRKAA2, PRLR, PRRG1, PSD2, PSMC6, PTGFRN, PTPN5, PTPRN, PTPRQ, PYCR2, RAB21, RABL3, RAC1, RAD51AP1, RBM22, RCC2, REST, RIC8B, RIMBP2, RIMKLA, RIMS1, RO60, ROR1, RORA, RPS6KA6, RPTN, RTN3, S100A4, SACK1A, SAMD12, SCN1A, SCN2A, SEC14L2, SEC14L3, SELE, SELENOI, SEMA4G, SEMA5A, SEZ6L2, SGCZ, SH3TC2, SHANK2, SLC13A3, SLC22A23, SLC25A30, SLC2A13, SLC30A7, SLC35D1, SLC39A6, SLC45A3, SLC5A12, SLC6A11, SLC6A15, SNCA, SNU13, SOCS5, SOS1, SOX5, SPAG9, SPCS3, SPMIP5, SPRING1, SPTLC1, SREK1, SREK1IP1, SRGAP2C, SRPRA, SRSF10, SRSF2, ST6GAL1, ST7, ST7L, ST8SIA3, ST8SIA4, STAT3, STMN2, STON2, STUB1, STXBP4, SUN1, SUPT7L, SURF4, SUZ12, SYNJ1, TBCEL, TBL1XR1, TECPR2, TFAP2A, TGIF2, TGM2, THEM4, THUMPD1, TLE3, TLR6, TM9SF2, TMED3, TMEM101, TMEM178B, TMEM179, TMEM182, TMEM184B, TMEM235, TMEM273, TMPRSS11E, TMPRSS4, TNKS, TP53I11, TPD52L2, TRIB3, TSHZ3, TSLIG3A, TSPAN4, TSPAN9, TSPYL2, TSPYL4, TTC17, TUB, U2SURP, UBN2, UBXN10, UCP3, UPF1, USP27X, USP7, VANGL1, VANGL2, WAC, WDR48, WNK4, XK, YWHAB, YWHAG, ZBTB24, ZBTB4, ZBTB41, ZFHX3, ZFP90, ZMAT4, ZNF311, ZNF385A, ZNF395, ZNF445, ZNF510, ZNF558, ZNF559-ZNF177, ZNF577, ZNF618, ZNF701, ZNF778, ZNF780B, ZNF782, ZNF786, ZNF888, ZSCAN18, ZXDC, ZYG11A, ZZZ3

Column: Table4.XLSX-Arkusz1-Unnamed_7; Table4.XLSX-Arkusz1-Unnamed_34
Caption: Click here for additional data file
Genes (990): A1CF, AAK1, ABCB9, ABCC5, ABHD14B, ABHD17C, ABHD18, ABL2, ABT1, ACER2, ACSL6, ACTA1, ACTR10, ACVR1C, ACVR2A, ADAM28, ADAMTS15, ADAMTS5, ADAMTS6, ADAMTS8, ADGRL3, ADIPOR2, ADRB1, ADRB2, ADRB3, AEN, AFF2, AGAP1, AGBL1, AGBL2, AGO1, AGO3, AGO4, AHCTF1, AIFM1, AK3, AKAP6, AMER3, AMMECR1L, AMOT, AMT, ANKFY1, ANKRA2, ANKRD28, ANKRD46, ANKRD49, ANKRD52, AP1S1, APBA1, APBB3, APH1A, ARG2, ARHGAP12, ARHGAP28, ARHGAP8, ARHGEF15, ARHGEF38, ARID1B, ARID3A, ARID3B, ARK2C, ARL4D, ARL5A, ARMC8, ARMC9, ARPP19, ARRDC4, ASAP1, ASPNAT, ATAD2B, ATG10, ATL2, ATOSB, ATP2A2, ATP2B4, ATP6V1C1, ATP6V1G1, ATP8B4, AURKB, B3GAT3, B3GNT7, B4GAT1, BACH1, BBX, BCAP29, BCAT1, BCL2L1, BCL7A, BEGAIN, BEND4, BIN3, BRD3, BRF2, BRWD1, BRWD3, BSN, BTBD3, BTBD9, BTG2, BTN2A1, BZW1, BZW2, C18orf21, C19orf47, C19orf84, C1GALT1, C2, C8orf58, CACNA1E, CACNA1I, CACNB4, CADM2, CALU, CANT1, CAP1, CAPN3, CARNMT1, CASKIN1, CASP3, CBFA2T3, CBX2, CBX5, CCDC141, CCDC71L, CCL7, CCND1, CCND2, CCNJ, CCNT2, CCNY, CCR7, CD164, CD200R1, CD59, CDC25A, CDC34, CDCA8, CDIN1, CDKAL1, CDKN1A, CDV3, CEMIP2, CEP120, CEP135, CEP164, CEP20, CEP63, CERCAM, CERT1, CFL2, CGNL1, CHD4, CHIC1, CHRD, CHST3, CHSY3, CIAO2A, CLASP2, CLCN5, CLDN1, CLDN12, CLDN16, CLOCK, CLP1, CNOT6, CNOT6L, CNTRL, COIL, COL14A1, COL1A1, COL1A2, COL27A1, COL3A1, COL4A1, COL4A2, COL4A6, COL5A2, COL9A1, CPA4, CPEB1, CPEB2, CPEB3, CPED1, CPM, CPSF4, CRB2, CRCT1, CREB3L2, CRK, CRTAM, CRTAP, CRY2, CSRNP3, CTHRC1, CTPS2, CUX1, CYB561D1, CYP4F2, CYTH3, DAGLA, DAPK1, DAPK2, DARS2, DCAF15, DCPH1, DCUN1D2, DCUN1D3, DDI2, DDTL, DDX19A, DDX19B, DDX31, DHX57, DICER1, DIP2A, DKK3, DLC1, DLGAP4, DLST, DMD, DMP1, DMRT2, DNA2, DNAAF9, DNAJA2, DNAJC1, DOCK1, DOCK3, DOK3, DORIP1, DPH3, DPP3, DPP6, DST, DTX2, DTX4, DUSP1, DUSP16, DUSP22, DUSP7, DVL3, DYNC2LI1, DYRK1A, DYRK2, E2F2, E2F5, E2F6, ECHDC1, EDEM3, EDN1, EEA1, EEF2K, EFHD2, EGLN2, EGR3, EHF, EIF2S2, EIF4G2, ELF4, ELK4, ELOVL4, ELP1, ENAM, ENTPD7, ENTREP2, EOGT, EPB41, EPHA3, EPHA4, EPHB1, EPPIN, EPPIN-WFDC6, ERCC4, ERCC6, ERGIC1, ERO1A, ERP29, ERVH48-1, ESPL1, ESR2, ESRP2, ETNK1, ETNK2, EXOC6B, FAM120C, FAM135A, FAM180A, FAM20A, FARP1, FASLG, FAXC, FBXL12, FBXO22, FBXO30, FBXO32, FBXO45, FCAR, FGD6, FGF11, FIGN, FIGNL2, FKRP, FMO4, FNDC3A, FNDC3B, FNIP1, FNIP2, FOXN3, FOXP2, FRAS1, FREM2, FRMD4B, FRMD5, FRS2, FZD3, FZD4, GAB2, GAB3, GABBR2, GABPA, GABRA6, GALC, GALE, GALNT1, GALNT15, GALNT2, GALNT4, GAN, GAREM1, GAS7, GATM, GCNT4, GDAP2, GDF6, GDPD1, GFM2, GFOD1, GGA3, GHR, GIPC1, GJB4, GJC1, GLRX, GNG5, GNPTAB, GOLGA4, GOLGA6L4, GOLGA6L9, GOLT1B, GPAT3, GPAT4, GPATCH2, GPATCH3, GPCPD1, GPIHBP1, GPR132, GPR156, GPR26, GPX7, GRAMD1B, GRAMD2B, GRID2IP, GRIN3A, GRPEL2, GTF2I, GXYLT1, GYG2, HABP4, HAND1, HAS2, HDLBP, HDX, HECTD2, HELZ, HIC2, HIF1AN, HIF3A, HIP1, HK2, HMGA1, HMGA2, HOOK1, HOXA1, HOXA9, HOXD1, HS2ST1, HSPA14, HSPE1-MOB4, HTR1E, HTR4, ICMT, ICOS, IDH2, IFI44L, IFNLR1, IFT80, IGDCC3, IGDCC4, IGF1, IGF1R, IGF2BP1, IGF2BP2, IGF2BP3, IKZF2, IKZF3, IL10, IL13, IL22RA1, IL6, IMPG2, INPP5A, INSR, INTS2, INTS6L, IQCB1, IRS2, ITGB3, ITGB8, KATNAL1, KATNBL1, KCNC1, KCNC2, KCNJ11, KCNJ3, KCNQ4, KCTD16, KCTD17, KCTD21, KDM3A, KHNYN, KIAA0930, KIAA1549, KIAA1958, KIF21B, KLF8, KLF9, KLHDC8B, KLHL13, KLHL23, KLHL31, KLHL6, KLK10, KMT2D, KPNA1, KREMEN1, KRT5, KRT78, KRTAP5-8, L2HGDH, LAMP2, LBH, LBR, LCE2D, LCORL, LDB1, LEPROTL1, LHCGR, LIMD1, LIMD2, LIMK2, LIN28A, LIN28B, LINGO1, LIPH, LIPT2, LMLN, LMX1A, LOXL4, LPGAT1, LRFN4, LRIG2, LRIG3, LRRC8B, LRTOMT, LSM11, LTN1, LYVE1, MAN2A2, MAP3K1, MAP3K2, MAP3K3, MAP3K9, MAP4K3, MAP4K4, MAPK6, MAPK8, MAPK9, MARCHF9, MARS2, MASP1, MATCAP2, MBD2, MBTPS2, MDFI, MDM4, MECP2, MED28, MED6, MED8, MEF2C, MEIS2, MEIS3, MEX3A, MFSD8, MGA, MGAT4A, MGLL, MIB1, MIEF1, MLLT10, MMP11, MMS22L, MOB1A, MOB4, MON2, MRS2, MSANTD2, MSI2, MSN, MSR1, MTCL3, MTDH, MTRES1, MTUS1, MUC4, MUC5AC, MXD1, MYCBP, MYCN, MYO1F, MYO5B, MYORG, MYRIP, NAA30, NAP1L1, NDST2, NEFM, NEK3, NEMP1, NEXMIF, NGF, NHLRC3, NID2, NIPA1, NIPAL4, NKAPD1, NKD1, NKIRAS2, NLRP2B, NME4, NME6, NOL4L, NOVA1, NPEPL1, NPHP3, NR6A1, NRARP, NRAS, NRK, NSD1, NTRK3, NUDT15, NUGGC, NYNRIN, ODF2L, OLFM4, OLR1, ONECUT2, OPA3, OPRM1, OSBPL3, OSM, OSMR, OSTF1, OTOF, P2RX1, P4HA2, PABIR1, PABIR3, PACS2, PAG1, PALD1, PALM3, PANX2, PAPPA, PARD6B, PARM1, PARP8, PARPBP, PARS2, PAX3, PBX1, PBX2, PBX3, PCDH19, PCDH20, PCGF3, PDE12, PDGFB, PDLIM7, PDP2, PDPR, PDXDC1, PEG10, PEX11B, PGM2L1, PGRMC1, PHOSPHO2-KLHL23, PIGA, PIK3CA, PIK3IP1, PITPNM3, PKD1L2, PKN2, PLA2G3, PLAGL2, PLCB4, PLCG2, PLCXD3, PLD3, PLD5, PLEKHA8, PLEKHG6, PLEKHG7, PLEKHH1, PLEKHO1, PLPP5, PLPP6, PLXNA4, PLXNC1, PLXND1, PNKD, POC1B-GALNT4, POGLUT1, POGZ, POLL, POLQ, POLR2D, POLR3A, POLR3D, POM121L12, POTEM, POU2F1, PPARA, PPARGC1B, PPP1R12B, PPP1R15B, PPP1R16B, PPP2R2A, PPP3CA, PPT2, PRDM1, PRDM2, PRDM5, PRKAA2, PRKAR2A, PRLR, PRMT2IP, PRPF38B, PRRX1, PRSS22, PRTG, PSORS1C2, PTAFR, PTPRD, PTPRO, PUDP, PXDN, PXT1, RAB11FIP2, RAB11FIP4, RAB15, RAB3GAP2, RAB40C, RAB8B, RAG1, RALB, RAMAC, RANBP2, RASA4, RASGRP1, RB1, RBFOX1, RBFOX2, RBM19, RBM38, RBMS1, RBMS2, RCN1, RDH10, RDX, REEP1, RFX5, RFX6, RGPD5, RGPD6, RGPD8, RGS16, RGS6, RICTOR, RIMOC1, RMI2, RNF115, RNF170, RNF20, RNF217, RNF38, RNF44, RNF5, RNMT, RORC, RPS6KA3, RPUSD2, RRM2, RRP1B, RSPO2, RTL9, RUFY3, RUNX1T1, SALL3, SALL4, SAMD12, SBK1, SBNO1, SCD, SCGB2B2, SCN11A, SCN4B, SCN5A, SCYL3, SDK1, SDR42E1, SEC14L1, SEC14L5, SEC31B, SECISBP2L, SEMA3F, SEMA4C, SEMA4F, SEMA4G, SENP2, SENP5, SERF2, SERPINB9, SESN3, SESTD1, SFMBT1, SFT2D3, SH2B3, SH3RF3, SIGLEC14, SIGLEC5, SIGMAR1, SIRAL2, SKIDA1, SKIL, SLC10A7, SLC12A9, SLC16A14, SLC16A9, SLC17A2, SLC1A4, SLC20A1, SLC22A23, SLC25A18, SLC25A24, SLC25A27, SLC2A12, SLC30A4, SLC31A1, SLC31A2, SLC35D2, SLC38A9, SLC45A4, SLC52A3, SLC5A6, SLC5A9, SLC60A1, SLC66A1, SLC7A14, SLC8A2, SLC9A9, SLF2, SLK, SMAD2, SMAP1, SMARCAD1, SMARCC1, SMC1A, SMCR8, SMIM13, SMIM3, SMUG1, SNAI3, SNAP23, SNN, SNX16, SNX30, SNX6, SOCS1, SOCS4, SOCS7, SOWAHA, SOX13, SOX6, SP8, SPATA2, SPEG, SPPL2B, SPRYD4, SPRYD7, SPTBN4, SRD5A3, SREBF2, SREK1IP1, SRGAP1, SSH1, ST8SIA1, STAG3, STARD13, STARD3NL, STARD4, STARD9, STEAP3, STIMATE, STK24, STK40, STON2, STOX2, STRBP, STRN, STX17, STX3, STXBP5, SUB1, SUCLG2, SULF2, SURF4, SYNC, SYNCRIP, SYT1, SYT11, SYT2, SYT7, TAB2, TAF9B, TBKBP1, TBX5, TEAD3, TECPR2, TENM2, TEPSIN, TET2, TET3, TEX261, TGDS, TGFBR1, TGFBR3, THBS1, THOC2, THRB, THRSP, TMC7, TMED4, TMED5, TMEM121B, TMEM143, TMEM144, TMEM167A, TMEM178B, TMEM234, TMEM41A, TMEM65, TMOD2, TMPPE, TMPRSS2, TMX4, TNFRSF1B, TNFSF10, TNFSF9, TP53, TPP1, TRABD, TRANK1, TREML1, TRHDE, TRIB1, TRIB2, TRIM33, TRIM41, TRIM67, TRIM71, TRMT13, TRPM6, TSC1, TSC22D2, TSEN34, TSLIG1, TSPAN18, TSPAN2, TSPEAR, TSPYL5, TTC14, TTL, TTLL4, TUSC2, TUT4, TXLNA, TXLNG, TXNDC8, UBE2G2, UBE2K, UGCG, UGGT1, UGT3A1, UHRF2, USP12, USP24, USP32, USP38, USP44, USP49, USP6, UTRN, UTY, VASH2, VAV3, VCF1, VGLL3, VIRMA, VPS33A, VSNL1, WARS2, WDFY3, WDR37, WDR41, WIPI2, WNK3, WNT9B, XK, XKR8, XRN1, XYLT1, YOD1, YPEL2, YTHDF3, YY1, ZBP1, ZBTB10, ZBTB39, ZBTB5, ZBTB8B, ZC3H3, ZCCHC10, ZCCHC9, ZDHHC23, ZFYVE26, ZNF10, ZNF197, ZNF200, ZNF202, ZNF215, ZNF268, ZNF275, ZNF280B, ZNF311, ZNF318, ZNF322, ZNF341, ZNF354A, ZNF432, ZNF443, ZNF512, ZNF512B, ZNF516, ZNF548, ZNF566, ZNF583, ZNF587, ZNF641, ZNF644, ZNF652, ZNF689, ZNF697, ZNF710, ZNF763, ZNF784, ZNF792, ZNF799, ZSWIM5

Column: Table4.XLSX-Arkusz1-Unnamed_10
Caption: Click here for additional data file
Genes (955): AAK1, ABCC5, ABCD2, ABHD17C, ABI2, ABTB2, ACAP2, ACTB, ACTC1, ACVR2B, ADCYAP1, ADGRG3, ADGRL2, ADGRL3, ADRA1D, AFAP1, AFF2, AFF3, AFF4, AGAP1, AGFG1, AGPAT5, AHDC1, AKAP1, AKAP12, AKAP19, AKAP7, ALDH8A1, ALKBH8, ALX1, ANK2, ANKRD11, ANKRD12, ANKRD17, ANKS1A, ANP32B, ANTXR1, AP3S1, AP4M1, APBB2, APP, ARFGEF1, ARHGAP11A, ARHGAP12, ARHGAP44, ARHGEF10L, ARHGEF3, ARID1A, ARID4B, ARL8A, ARL8B, ARX, ASH1L, ASPHD2, ASPNAT, ASPRV1, ATAD2B, ATL2, ATP10B, ATP10D, ATP13A3, ATP1B1, ATP2A2, ATP5MK, ATXN7L3, AUTS2, AZI2, B3GNT9, B4GALT4, BACH2, BAG3, BAIAP2L2, BAP1, BARD1, BARHL1, BAZ1A, BAZ2B, BBC3, BBX, BCAS1, BCDIN3D, BCL11A, BCL11B, BCL2, BCL6, BCL7A, BCLAF3, BICRA, BIRC6, BMF, BMPER, BNC2, BRD1, BRD10, BRD4, BSN, BTAF1, BTF3, BTG1, C10orf88, C15orf40, C16orf54, C17orf58, C19orf44, C19orf73, C1QBP, C1QL1, C3orf70, C5orf15, C5orf24, C6orf132, CACNA1D, CACNB4, CADM2, CAMK2N1, CAMTA1, CARF, CARM1, CAV2, CCDC126, CCL2, CCNB1, CCNG2, CCSER1, CD83, CDADC1, CDCA5, CDH10, CDH11, CDH17, CDH19, CDH4, CDH6, CDK8, CDKN1C, CDON, CDYL, CEMIP, CENPM, CENPP, CEP170, CEP170B, CEP43, CEP57, CERT1, CHN2, CHRAC1, CHRD, CHST3, CIBAR2, CIMIP2A, CIT, CITED2, CKS2, CLASP2, CLDN11, CLEC19A, CLEC2B, CLIC2, CLIP1, CMIP, CNKSR2, CNOT6L, CNTN1, COA7, COG3, COL23A1, COL4A1, COL8A1, COLEC12, COQ8A, COX10, COX18, CPEB2, CPEB3, CREB1, CREB3L1, CREBZF, CRISPLD1, CSPG5, CSRNP2, CSRNP3, CTCF, CTDSPL2, CTHRC1, CTNND2, CTSS, CUL1, CUL5, CUX1, CWC25, CXCL10, CXCL14, CXXC4, CYFIP2, CYP2B6, CYP4A22, CYP4B1, DAAM1, DAB2IP, DACH1, DCT, DCTN2, DCUN1D1, DDHD2, DEFB132, DENR, DEPDC5, DGCR2, DGKD, DGKI, DIDO1, DIP2C, DLC1, DLG2, DLL1, DLX1, DMD, DNAJA2, DNAJB5, DNAL1, DNMT3A, DOCK1, DOCK5, DOCK9, DPY19L4, DSCAML1, DTNA, DYRK4, E2F3, E2F5, EBF3, EDARADD, EFEMP1, EGR3, EI24, EIF4B, EIF4ENIF1, ELAVL1, ELL, ELMO2, ELOVL5, ENTREP2, EOMES, EPC1, EPHA3, EPHA5, EPHA7, EPHX4, EPS15L1, ERBIN, ETV5, EXOC1, EXOC5, EXOC6B, FABP3, FAHD1, FAM13C, FAM219B, FAM43A, FAR2, FAS, FAT1, FAXC, FBXL3, FBXO22, FBXO34, FBXO38, FBXW2, FCMR, FEZF2, FGF7, FIRRM, FKBP14, FKTN, FLG2, FLI1, FLRT1, FLRT2, FLRT3, FLT3LG, FMNL3, FMR1, FNBP1L, FNDC3A, FOXJ3, FOXO1, FUBP1, FUS, FXR1, FXR2, FYN, FZD1, FZD4, G2E3, GABPB1, GABRA5, GABRB2, GABRG2, GAK, GALNT2, GATA2, GATA3, GBP6, GDF6, GDNF, GEMIN8, GGNBP2, GINS3, GJA1, GLCE, GLG1, GLI2, GM2A, GMCL1, GNAL, GNG5, GNPTAB, GOLGA1, GOLGA5, GOLGA8H, GOLGA8J, GOLGA8M, GOT1, GPAM, GPC4, GPD2, GPLD1, GPM6A, GPM6B, GPR153, GPRC5A, GRB10, GRID2, GRM7, GRSF1, GSK3B, GTF2H3, GTF2IRD1, H2AZ2, HAPLN1, HAT1, HCN1, HDHD2, HEATR3, HEATR4, HECTD2, HERC1, HGF, HID1, HIVEP1, HMCN1, HMGB1, HMGB2, HMGCR, HMGN1, HNRNPUL2, HOMER1, HOOK3, HOXA1, HOXA4, HOXB7, HOXC9, HPS1, HS3ST1, HS6ST2, HS6ST3, HSD11B1, HSD17B7, HSPD1, HVCN1, IFFO2, IGBP1, IGF1R, IGF2BP2, IKZF2, IL12RB2, IL1RAP, IL33, INO80D, INSM1, IP6K1, IPCEF1, IQCK, IRF2BP2, IRS2, IST1, ITGA1, ITGA10, ITGB1, ITPRID2, ITPRIPL2, IVNS1ABP, IWS1, JADE1, JAG2, JAK1, JAKMIP2, JDP2, JMJD1C, JPH3, KANSL1L, KAT6A, KAT6B, KAZN, KCNAB1, KCND2, KCNH2, KCNJ6, KCNK1, KCNK2, KDELR2, KDM2B, KDM3A, KDM4B, KIF13A, KIF26A, KIF5B, KIF5C, KLF15, KLF3, KLF4, KLF7, KLHL1, KLHL24, KMT2C, KMT2D, KPNA2, KPNA4, KRTAP4-9, KYAT1, LACTB2, LARP4, LCOR, LDB3, LDLR, LENG8, LETM2, LIAS, LIN28B, LINGO1, LMX1A, LRCH4, LRIG1, LRP12, LRRC8B, LRRN2, LRRTM3, LSM8, LZTS2, M6PR, MACIR, MACROD2, MAG, MAGI2, MANBA, MAP3K2, MAP3K20, MAP3K4, MAP3K7CL, MAP3K8, MAP4K3, MAP6D1, MAPK6, MAVS, MBD5, MBNL1, MBNL2, MBTD1, MCL1, MCOLN3, MCTP1, MDH1B, MEA1, MED13, MED13L, MEF2A, MEF2C, MEGF11, MEMO1, METTL21A, MEX3A, MIDEAS, MIER3, MIS12, MLLT10, MMP13, MMRN2, MORF4L1, MOSPD1, MPPE1, MRFAP1, MRTFB, MSH3, MSI2, MTCL2, MTFR2, MTMR3, MTSS1, MXRA5, MYCBP2, MYO1E, MYRF, MYT1L, NAA11, NAA15, NAALADL2, NAB1, NADK2, NAMPT, NCOA6, NCOR1, NDNF, NDST3, NDUFA9, NDUFB2, NECAB1, NECTIN3, NEDD4L, NEDD9, NEGR1, NEK6, NEO1, NET1, NETO2, NEURL4, NFATC1, NFIA, NFKBIA, NFKBIZ, NID1, NKX2-1, NLK, NPR2, NPR3, NPTX1, NR1D2, NR2F1, NR4A3, NRK, NRP2, NTPCR, NUDCD1, NUDT10, NUDT21, NUDT9, NUP153, NUS1, OASL, ODF2L, OGT, OR11A1, OR51E2, OSBPL1A, OSBPL6, OSGIN2, OSR2, OTUD1, PABIR2, PAN3, PAPPA, PAPSS2, PARD3, PARP3, PBRM1, PCDH7, PCDH8, PCDHA2, PCGF5, PCSK1, PCSK5, PDCD2, PDE1A, PDE4D, PDE9A, PDGFRA, PDIA5, PDSS2, PDZD7, PEX11B, PGAP1, PGRMC2, PHF13, PHF20L1, PHF6, PHF8, PHKG2, PHTF2, PIK3CG, PIM1, PIP4P1, PLCB1, PLCH2, PLXDC2, POLH, POLR2J, POTEM, POU2F1, POU2F2, PPARGC1A, PPFIA2, PPP1CC, PPP1R13B, PPP2R5C, PPP4R1, PPP6R3, PRDM13, PRIMA1, PRKAA1, PRKD3, PRLR, PRPF38B, PRR12, PRR20A, PRR20B, PRR20C, PRR20D, PRR20E, PRR9, PRRX1, PSMA5, PSMB2, PSMG2, PSMG4, PTAR1, PTCHD4, PTGES3, PTK2, PTP4A1, PTPN1, PTPN5, PTPRC, PTPRD, PTPRE, PTPRS, PTPRT, QSER1, R3HDM1, RAB10, RAB11FIP1, RAB14, RAB35, RAB3A, RAB3IP, RAB40B, RAB5C, RAB7A, RABGAP1L, RAC1, RAD21, RAD51C, RAI1, RALGPS1, RALYL, RAP1GAP2, RAPGEF2, RAPGEF5, RAPH1, RASGRF1, RASL11B, RB1, RB1CC1, RBBP5, RBKS, RBM25, RBM27, RBM7, RBMS1, RBMS3, RBSN, RD3L, RDX, REEP1, REEP3, REG4, RELL1, REV3L, RFX3, RFX4, RGS17, RGS22, RGS7, RHBDL2, RIGI, RIMS3, RMC1, RNASEH2C, RNF141, RNF152, RNF38, ROBO2, ROCK1, RORA, RPA1, RPF1, RPS6KL1, RRAS2, RTL3, RTL8A, RXRA, RXRG, SACK1B, SALL3, SAMD9, SAT1, SATB1, SCAF8, SCAMP2, SCAMP5, SCN1A, SCN8A, SCRN1, SCYL1, SDC3, SEC24A, SEC24D, SEH1L, SEPTIN7, SERAC1, SERTAD2, SERTAD4, SETD1A, SF3B1, SGK1, SH2B3, SH2D4A, SH3D19, SHC3, SHCBP1, SHISA6, SHOC2, SKIL, SLAIN2, SLC20A1, SLC20A2, SLC24A2, SLC25A24, SLC25A53, SLC29A3, SLC30A5, SLC30A7, SLC35A3, SLC35F3, SLC35F4, SLC38A2, SLC5A3, SLC6A17, SLC6A6, SLC7A14, SLCO1A2, SLITRK3, SLITRK5, SLITRK6, SMARCA5, SMARCC1, SMC3, SMCHD1, SMG1, SNAP91, SNCA, SNRPB2, SNX9, SOCS5, SOHLH2, SORBS1, SOST, SOWAHA, SOX2, SP1, SP3, SPAG9, SPARCL1, SPEN, SPOCK1, SPRED1, SPRY3, SRGAP1, SRGAP2B, SRI, SRP68, SRSF4, SS18L1, SSBP3, ST7, STAG1, STARD4, STARD8, STAT5A, STAT6, STC1, STPG1, STT3B, STXBP5, STXBP5L, SUFU, SUSD6, SWI5, SYNGAP1, SYNJ1, SYT4, TAB2, TAB3, TAF4, TAL1, TANC1, TANC2, TAOK1, TBC1D14, TBC1D22B, TBC1D32, TBP, TCAF1, TCERG1L, TCF4, TCF7L2, TCFL5, TDO2, TENM3, TESPA1, TET2, TFB2M, TGFBRAP1, THAP11, THEMIS, THPO, TIAL1, TLCD3A, TLK1, TM2D2, TM7SF3, TM9SF3, TMEM106B, TMEM130, TMEM165, TMEM170A, TMEM170B, TMEM178B, TMEM185A, TMEM237, TMEM59, TMPRSS11D, TMSB4X, TMSB4Y, TMTC1, TNFRSF10B, TNFSF11, TNRC18, TNRC6B, TNS1, TOB2, TOMM20, TOMM6, TP53INP1, TP63, TPM3, TPMT, TRAPPC13, TRAPPC4, TRHDE, TRIM13, TRIM33, TSC22D1, TSC22D2, TSNAX, TSPAN3, TUBB4B, TXNDC17, TYW3, UBE2G1, UBE4B, UBR2, UCHL5, UCK2, UGT2A1, UGT2A2, ULK2, UNC5C, UNK, USP12, USP14, USP15, USP31, USP42, USP6NL, USP7, VANGL2, VAV2, VAV3, VDAC1, VEZF1, VLDLR, VPS13D, VPS35L, VPS4B, VSIG1, VSTM2B, WAC, WDR35, WDR37, WEE1, WIPI2, WNK3, WTAP, WWC1, WWP1, WWP2, XAF1, XIAP, XPO4, XRN1, XYLT1, YLPM1, YTHDF3, ZBTB34, ZBTB38, ZBTB44, ZC3H12B, ZC4H2, ZCCHC2, ZEB1, ZFAND5, ZFP82, ZFY, ZIC2, ZIC3, ZKSCAN8, ZMYND8, ZNF10, ZNF100, ZNF143, ZNF148, ZNF224, ZNF239, ZNF302, ZNF341, ZNF367, ZNF384, ZNF431, ZNF451, ZNF485, ZNF507, ZNF512, ZNF527, ZNF567, ZNF574, ZNF597, ZNF605, ZNF621, ZNF638, ZNF670, ZNF704, ZNF714, ZNF780A, ZNF90, ZNHIT3

Column: Table4.XLSX-Arkusz1-Unnamed_13
Caption: Click here for additional data file
Genes (419): ABCB8, ABHD17C, ACAP2, ACSM2A, ACTR3, ADAM22, ADD1, AIG1, AIRIM, AKAP19, ANKFY1, ANKS4B, AOPEP, AP2M1, AP4S1, APBB2, AREG, ARFGEF2, ARID2, ARMCX1, ARNT2, ARPP21, ARRDC4, ASB5, ASCL4, ATAD2B, ATP12A, ATRN, ATXN1L, ATXN7, B3GLCT, BKGD, BLTP1, BMP3, BMPER, BTAF1, BTF3L4, C8orf88, CALN1, CAMK4, CAPRIN1, CCDC157, CCDC182, CCDC71L, CCR9, CCSER2, CD59, CDC50A, CDC73, CDH13, CDH7, CDK13, CDK14, CDK15, CDK17, CDYL2, CEBPD, CENPK, CEP170, CEP41, CLASP2, CLDN16, CLPX, CLVS2, CNBD1, COG2, COL5A2, COX5A, CPEB2, CPEB3, CPSF6, CPSF7, CREBZF, CTCF, CTNNA3, CTNNB1, CWC15, CXADR, CYBB, CYTL1, DACH1, DACT1, DCUN1D5, DDX31, DEPDC1, DGKH, DNAJB14, DNAJC15, DPY19L1, DSTN, DYNLT5, ECE1, EGR2, EIF1AX, EIF1AY, EIF4E1B, EIF4G2, ELAVL1, ELAVL4, EMILIN2, EML4, ENKUR, ERBIN, ERICH3, ESYT2, ETFBKMT, EYA1, EYA3, EYA4, EZR, FAM177A1, FAM229B, FAM241A, FAM81A, FBN1, FBRSL1, FBXO28, FCRL6, FNTA, FPR2, FREM2, FRZB, FSBP, FSD1L, FURIN, FZD10, GALNT3, GNB4, GOLGA8M, GOPC, GPATCH2L, GPR68, GPR75, GTF2H3, HBP1, HGSNAT, HHIP, HIF1AN, HINT3, HIPK3, HMBOX1, HMGB1, HMGCLL1, HNRNPA3, HS3ST4, HSBP1, HSFY1, HSFY2, HYCC1, IFRD1, IFT70A, IL6R, IL6ST, ILDR1, IMPACT, ING3, IPO7, IRF4, JAKMIP3, JAZF1, KASH5, KAT2B, KCMF1, KDM6A, KHDRBS2, KIAA0825, KIF1C, KIF21A, KLHL29, KLK2, KSR2, LACTB, LAMC2, LCP1, LPAR1, LRP4, LRRC40, LRRK2, LRRTM4, LSM8, LYPLA1, MACF1, MAGT1, MAN1A2, MAN1C1, MAP4K3, MAPK1, MCTS1, MDM4, ME1, METTL1, METTL8, MEX3B, MEX3D, MIER3, MINDY2, MLF1, MLLT3, MOB1B, MRPL2, MRPS10, MRPS25, MTMR9, MTNAP1, MXD1, MYSM1, MYT1, NAAA, NDRG3, NFATC2, NLRP1, NME5, NR2C1, NR5A2, NRCAM, NSUN5, NT5C2, NTRK2, NUDCD2, NUDT21, NUP50, OAT, OPA1, OR51E1, ORC2, OSBPL3, OSBPL6, OTOP3, OXR1, PAK5, PANK3, PAQR8, PARG, PARVA, PBOV1, PCDH9, PCDHB4, PCSK5, PDCD6IP, PDE10A, PDK1, PEF1, PFDN4, PFKFB2, PGAP1, PGK2, PHF20L1, PHF6, PIKFYVE, PJA2, PLAAT5, PLEKHA5, POF1B, POU2F1, POU4F2, PPP1R12A, PPP2R2A, PPP3R1, PRMT9, PROK2, PRR29, PRRG1, PRTG, PSIP1, PSMA1, PTGR3, RAD54B, RAI2, RAN, RASGRP1, RBBP4, RBM14, RBM15, RBM33, RBM7, RBPMS, RC3H1, RCOR1, REL, RET, RFX1, RFX7, RHOQ, ROCK2, RORA, RPGRIP1L, RPUSD4, RSPH3, SAMD12, SAP30L, SCAI, SCN9A, SEC24D, SEMA6A, SEMA6D, SETD3, SH2D1A, SH3BGRL2, SLC11A2, SLC1A1, SLC33A1, SLC35D1, SLC35F5, SLC38A2, SLC39A9, SLC44A1, SLC9B1, SMARCE1, SMIM13, SNAP91, SNAPC3, SOAT1, SORCS1, SORT1, SOWAHA, SPIRE1, SPTLC1, SRI, SRSF2, SRSF6, STBD1, STIM2, STK33, STMN2, STOX2, STRIP2, STXBP4, SYPL1, SYTL4, TBC1D23, TBCC, TCF4, TDRD6, TENM1, TET1, TET3, TGFBR1, TMC7, TMED7, TMEFF2, TMEM135, TMEM185B, TMEM192, TMEM230, TMEM33, TMEM41A, TMEM41B, TMEM65, TMPRSS11A, TMTC1, TNFAIP8, TNRC6C, TOPBP1, TOX, TPI1, TPMT, TRAF6, TRIM33, TRIM7, TRIP4, TSC22D2, TSLIG3A, TSPAN13, TTC33, TTC5, TUBB2B, TVP23B, U2SURP, UBE2H, UBE2K, UBE2N, UBN2, UBTD2, UBXN10, UPF2, UQCC3, URI1, USF3, USP14, VCAN, VGLL3, VPS13A, VPS41, VSTM2A, WDHD1, WDR43, WNT5A, WNT9B, WTAP, WWP1, YIPF4, YIPF6, YPEL1, YTHDF3, YWHAE, YWHAH, ZAR1L, ZBTB33, ZBTB34, ZBTB41, ZC3H12B, ZC3H12C, ZC3HAV1, ZFHX4, ZFP91, ZFX, ZFY, ZNF10, ZNF146, ZNF197, ZNF281, ZNF350, ZNF354A, ZNF367, ZNF407, ZNF516, ZNF518A, ZNF80, ZXDB
